Paper: PMC11654125
Gene lists read by software from the paper's tables and supplementary files (Rummagene). Names were converted to human gene symbols, whatever the organism studied; row order is not kept.

Column: 13027_2024_Article_623.nxml-Table_1-Marker; 13027_2024_623_MOESM1_ESM.docx-1-CIN2_endpoint_2
Genes (18): ZNF671, ZNF582, PAX1, ST6GALNAC5, POU4F3, LHX8, SST, EPB41L3, DLX1, SOX17, JAM3, ASTN1, ASCL1, ITGA4, SOX1, ZSCAN1, GHSR, ZIC1

Column: 13027_2024_Article_623.nxml-Table_2-Marker; 13027_2024_Article_623.nxml-Table_4-Marker; 13027_2024_623_MOESM1_ESM.docx-3-HSIL_endpoint_1
Genes (6): GHSR, ST6GALNAC5, ASCL1, LHX8, SST, ZIC1

Column: 13027_2024_Article_623.nxml-Table_3-Marker
Genes (8): TAFA4, LHX8, PRDM14, GHSR, SST, PHACTR3, ZIC1, ASCL1

Column: 13027_2024_623_MOESM1_ESM.docx-0-
Genes (25): ASTN1, LHX8, SOX17, POU4F3, PRDM14, ZIC1, TAFA4, ST6GALNAC5, MAL, ITGA4, ZSCAN1, DLX1, PHACTR3, GHSR, CADM1, PAX1, CCNA1, JAM3, SOX1, EPB41L3, ASCL1, TRH, SST, ZNF671, ZNF582

Column: 13027_2024_623_MOESM1_ESM.docx-1-CIN2_endpoint; 13027_2024_623_MOESM1_ESM.docx-1-CIN2_endpoint_1
Genes (20): ASTN1, ZIC1, ZSCAN1, POU4F3, ASCL1, PAX1, MAL, LHX8, CADM1, ZNF671, ST6GALNAC5, EPB41L3, DLX1, SST, SOX1, JAM3, ITGA4, ZNF582, GHSR, SOX17

Column: 13027_2024_623_MOESM1_ESM.docx-3-HSIL_endpoint
Genes (9): TAFA4, ASCL1, GHSR, SST, LHX8, PHACTR3, ZIC1, ST6GALNAC5, PRDM14

Column: 13027_2024_623_MOESM1_ESM.docx-4-Marker
Genes (10): MAL, TAFA4, SST, GHSR, CADM1, PHACTR3, LHX8, PRDM14, ASCL1, ZIC1
